Paper: PMC4621862
Gene lists read by software from the paper's tables and supplementary files (Rummagene). Names were converted to human gene symbols, whatever the organism studied; row order is not kept.

Column: 12864_2015_Article_2102.nxml--Gene_symbol
Caption: disease, as defined by percent predicted DLCO (22 mild and 17 severe) or FVC (**3**)  Validation of gene expression changes from the LTRC IIP cohort in an independent cohort of IIPs (NJH cohort)Gene symbolADAMTS4PI15RTKN2SELE
Genes (53): ABL2 ADAMTS4 ADAMTS9 ADRA1A ADRB2 AGER ALDH1A3 ANOS1 ARFGAP3 B4GALT5 CPAMD8 CPD DBP E2F3 EFCC1 ELL2 ENTREP1 GADD45A GRIA1 HIF1A IL1R1 IL1R2 ITGB3 LBH LGI2 MAP1B MERTK MYRF NFIL3 NPAS2 OSMR PI15 PIK3R3 PSAT1 RTKN2 SEC24D SELE SEMA4B SERPINA3 SERPINE2 SERTM1 SH3PXD2B SLC39A14 SLC40A1 SPSB1 SRPX2 TPST1 UGCG VCAN VEGFD VSIG10 WDR43 ZBED2
